Paper: PMC12867131
Gene lists read by software from the paper's tables and supplementary files (Rummagene). Names were converted to human gene symbols, whatever the organism studied; row order is not kept.

Column: jci-136-196869-s266.xlsx-Fig_2-Protein; jci-136-196869-s266.xlsx-Fig_4-Protein; jci-136-196869-s266.xlsx-Fig_5a-Protein; jci-136-196869-s266.xlsx-Fig_5b-Protein; jci-136-196869-s266.xlsx-Supporting_Data_Values-Protein
Genes (359): CCL13, MERTK, SHMT1, ITGB6, CNTNAP2, PREB, METAP1D, CD22, TRIM21, LGMN, GOPC, FCRL6, CEACAM21, TANK, SPON1, IKBKG, LAMA4, ITGA6, PAPPA, ROBO1, CXCL14, FASLG, DNAJA2, IFNLR1, SIGLEC1, TGFA, PON3, NCK2, CST7, PNPT1, FOXO1, IL20RA, MMP10, C1QA, GMPR, PSMG3, NFATC3, EGF, CRHBP, MATN2, PARP1, FXYD5, AMBN, TPSAB1, ARHGEF12, OMD, CCL21, MEPE, PADI2, SERPINB8, EPO, IL12B, PCDH1, DNPH1, AMN, CRKL, OSM, PTPRM, CTSO, IL1B, CD70, CD200, NCLN, FABP1, HSD11B1, CD79B, IL4R, IL17A, MAP2K6, CSF1, CCL22, NME3, MMP1, IRAK4, HPCAL1, CXCL6, CCL23, LAP3, TGFB1, IL10, ENPP7, PNLIPRP2, SLC39A5, CCN2, ANGPT1, AGRP, LSP1, F2R, CD6, FLT3LG, EPHA1, SCGB3A2, SULT2A1, IL3RA, TNF, ANXA11, CD4, TREM2, CD160, CXCL8, MGMT, CXCL10, TNFRSF11B, NUB1, LY9, IL13, JUN, CCL26, PRKCQ, IL10RA, PDLIM7, PROK1, PIK3AP1, NTF3, FST, IL32, COL9A1, IL24, CXADR, LGALS9, CD84, ISM1, TRAF2, ANGPTL4, MEGF10, IL17D, IL2, IFNGR1, GAL, PTPN6, IL15RA, CLEC4A, CCL4, PRDX5, NPPC, PRKAB1, TNFAIP8, CLEC4D, IL18, VASH1, IL17F, IDS, LILRB4, PGF, EPCAM, IL15, PLXNA4, MVK, GLOD4, ENPP5, FGF2, GBP2, CXCL3, GZMA, IL10RB, TLR3, HEXIM1, LGALS4, TBC1D5, ANGPTL2, CRELD2, ENAH, ACTN4, PRSS8, SIRPB1, CCL24, IL36R, CD40LG, PLA2G4A, IL12RB1, LAMP3, CD276, FSTL3, RGS8, SCGB1A1, PRELP, LHPP, CASP2, CXCL1, DBNL, IL1A, CD58, NRTN, SIT1, CLEC7A, ICAM4, CLEC4G, CLSTN2, IL17C, B4GALT1, TRIM5, KLRB1, NBN, IL6, CCL20, AGER, IL1R2, SPRY2, YTHDF3, CD83, IL22RA1, MLN, SRPK2, DNER, JCHAIN, VEGFA, RAB6A, EDAR, EIF5A, SKAP2, MANF, DAPP1, TNFSF13, PTX3, IL1RN, KYNU, WFIKKN2, SPINT2, LIFR, WAS, NT5C3A, BSG, CXCL17, LRRN1, CXCL9, PDGFB, CRIM1, IL4, SMPDL3A, CDSN, TNFSF11, LTO1, CCL25, CDON, TNFRSF11A, IL5, DPP10, CTSC, CCL28, IL16, IL20, NFATC1, ESM1, NCF2, SCGN, OSCAR, IL7, CD40, HSPA1A, SLAMF7, ADA, CD244, ADGRE2, CLIP2, IL17RB, ARTN, FIS1, FCRL2, DGKZ, LY6D, ICA1, DECR1, NFASC, EIF4G1, PSIP1, CCL3, REG4, LY75, LAIR1, TNFRSF4, PKLR, WNT9A, MAPK9, CCL17, ALDH3A1, HCLS1, EGLN1, SCG3, CCL7, SH2D1A, PRDX3, SMOC2, PPP1R9B, IL5RA, IL18R1, IL33, HGF, FCRL3, MZB1, PTH1R, ATP5IF1, MPIG6B, NCR1, DFFA, ITM2A, FABP9, IL2RB, LTBR, SPINK4, TNFRSF13B, STX8, SELPLG, CD200R1, CEP164, FGF19, PLAUR, CCL11, SAMD9L, RABGAP1L, CLEC4C, KLRD1, CKAP4, LAT, IFNG, SLAMF1, AXIN1, SCRN1, RAB37, TNFRSF13C, BACH1, SIGLEC10, CTRC, ERBB3, PSPN, MILR1, CHRDL1, CXCL12, KRT19, CD48, FCAR, TNFRSF14, BTN2A1, TPT1, ADAM23, NELL2, VEGFD, AGRN, GALNT3, AOC1, IL11, BTN3A2, BCR, NUDC, ITGA11, CRLF1, BANK1, DAG1, ARNT, COLEC12, TNFSF10, TIMP3, FGF5, CSF3, TFF2, IRAK1, TNFSF12, TPP1, FKBP1B, MYO9B

Column: jci-136-196869-s266.xlsx-Fig_6-Protein
Genes (22): IL7, LAP3, GMPR, PARP1, IL4R, IL15, TRIM5, PNPT1, GBP2, LAMP3, CXCL12, TRIM21, C1QA, HLA-DRA, CD160, CXCL10, LILRB4, IL15RA, IL2RB, NUB1, CSF1, SAMD9L

Column: jci-136-196869-s266.xlsx-Fig_8a-Protein; jci-136-196869-s266.xlsx-Fig_8b-Protein
Genes (130): TFF2, TGFA, CCL23, BTN3A2, NPPC, CST7, C1QA, LRRN1, IL17C, OSCAR, AGRP, IL18R1, TNFSF13, VEGFA, ESM1, B4GALT1, SCG3, LY6D, CXADR, SIRPB1, FST, MLN, PREB, LAIR1, CLEC7A, CRHBP, CD4, PLAUR, NCR1, IL10RB, LGALS4, MERTK, FGF2, VEGFD, CD40, NFASC, CLEC4G, PGF, SCGN, BSG, MATN2, CSF1, CHRDL1, SIGLEC1, SLAMF1, DAG1, SPINK4, CRELD2, IFNGR1, ADAM23, FABP1, IL18, ENAH, PTX3, TREM2, REG4, CLEC4D, SCRN1, IL15, HGF, CCL24, TNFRSF4, KLRD1, TNFRSF11A, LAMP3, IL6, SERPINB8, CCL11, KRT19, PRSS8, MMP10, IL1RN, ITGB6, CLSTN2, SCGB3A2, IL17D, IL22RA1, PIK3AP1, IL15RA, CTSC, IL24, CD22, EGLN1, CD48, CXCL9, CD79B, CKAP4, LILRB4, AGER, TNFRSF11B, CRIM1, SPON1, CD276, CDSN, IDS, SLC39A5, TNF, EPHA1, AGRN, TPP1, MILR1, SMOC2, BCR, IL12RB1, WNT9A, ENPP5, TANK, LTBR, BTN2A1, TNFRSF14, ANGPTL4, CXCL8, SPINT2, KLRB1, SIGLEC10, TIMP3, FSTL3, F2R, COLEC12, TGFB1, CCL7, FCAR, ADGRE2, CD160, MZB1, FGF5, CD83, LGALS9, IL4R, PRELP
